Paper: PMC8685655
Gene lists read by software from the paper's tables and supplementary files (Rummagene). Names were converted to human gene symbols, whatever the organism studied; row order is not kept.

Column: thoraxjnl-2020-216296.nxml--Cell_surface_marker
Caption: phenotype of AMs, with observed differences in cell surface marker expression compared with non-smokers (**table 1**)  Cigarette smoking-related phenotypic changes of alveolar macrophagesCD11cCD14CD16CD31CD36CD44CD54CD71CD91CD163
Genes (8): CD14, CD163, CD36, CD44, ICAM1, LRP1, PECAM1, TFRC
